Paper: PMC13518681
Source: Rummagene, which extracts columns of genes from supplementary tables. Genes are given as human symbols even where the study used another organism, and not in the table's order.

Column: 12672_2026_5459_MOESM7_ESM.xlsx-R-GENE; 12672_2026_5459_MOESM7_ESM.xlsx-P-GENE
Genes (40): ALKBH1 ALKBH3 ALKBH5 ALYREF CBLL1 DNMT1 DNMT3A DNMT3B ELAVL1 FMR1 FTO HNRNPA2B1 HNRNPC IGF2BP1 LRPPRC METTL14 METTL3 NOP2 NSUN2 NSUN3 NSUN4 NSUN5 NSUN6 NSUN7 RBM15 RBM15B TET2 TRDMT1 TRMT10C TRMT6 TRMT61A TRMT61B VIRMA WTAP YTHDC1 YTHDC2 YTHDF1 YTHDF2 YTHDF3 ZC3H13

Column: 12672_2026_5459_MOESM8_ESM.xlsx-R-GENE; 12672_2026_5459_MOESM8_ESM.xlsx-P-GENE
Genes (60): ADORA2A ARG1 BTLA BTN3A1 BTN3A2 CCL5 CD27 CD274 CD276 CD28 CD40 CD40LG CD70 CD80 CTLA4 CX3CL1 CXCL10 CXCL9 EDNRB ENTPD1 GZMA HAVCR2 HMGB1 ICAM1 ICOS ICOSLG IDO1 IFNA1 IFNA2 IFNG IL10 IL12A IL13 IL1A IL1B IL2 IL2RA IL4 ITGB2 KIR2DL1 KIR2DL3 LAG3 PDCD1 PRF1 SELP SLAMF7 TGFB1 TIGIT TLR4 TNF TNFRSF14 TNFRSF18 TNFRSF4 TNFRSF9 TNFSF4 TNFSF9 VEGFA VEGFB VSIR VTCN1

Column: 12672_2026_5459_MOESM9_ESM.xlsx-R-GENE; 12672_2026_5459_MOESM9_ESM.xlsx-P-GENE
Genes (148): ADORA2A B2M BTLA BTNL2 CCL1 CCL11 CCL13 CCL14 CCL15 CCL16 CCL17 CCL18 CCL19 CCL2 CCL20 CCL21 CCL22 CCL23 CCL24 CCL25 CCL26 CCL27 CCL28 CCL3 CCL4 CCL5 CCL7 CCL8 CCR1 CCR10 CCR2 CCR3 CCR4 CCR5 CCR6 CCR7 CCR8 CCR9 CD160 CD244 CD27 CD274 CD276 CD28 CD40 CD40LG CD48 CD70 CD80 CD86 CD96 CSF1R CTLA4 CX3CL1 CX3CR1 CXCL1 CXCL10 CXCL11 CXCL12 CXCL13 CXCL14 CXCL16 CXCL17 CXCL2 CXCL3 CXCL5 CXCL6 CXCL8 CXCL9 CXCR1 CXCR2 CXCR3 CXCR4 CXCR5 CXCR6 ENTPD1 HAVCR2 HHLA2 HLA-A HLA-B HLA-C HLA-DMA HLA-DMB HLA-DOA HLA-DOB HLA-DPA1 HLA-DPB1 HLA-DQA1 HLA-DQA2 HLA-DQB1 HLA-DRA HLA-DRB1 HLA-E HLA-F HLA-G ICOS ICOSLG IDO1 IL10 IL10RB IL2RA IL6 IL6R KDR KIR2DL1 KIR2DL3 KLRC1 KLRK1 LAG3 LGALS9 LTA MICB NECTIN2 NT5E PDCD1 PDCD1LG2 PVR RAET1E STING1 TAP1 TAP2 TAPBP TGFB1 TGFBR1 TIGIT TMIGD2 TNFRSF13B TNFRSF13C TNFRSF14 TNFRSF17 TNFRSF18 TNFRSF25 TNFRSF4 TNFRSF8 TNFRSF9 TNFSF13 TNFSF13B TNFSF14 TNFSF15 TNFSF18 TNFSF4 TNFSF9 ULBP1 VSIR VTCN1 XCL1 XCL2 XCR1
